Paper: PMC5638688
Gene lists read by software from the paper's tables and supplementary files (Rummagene). Names were converted to human gene symbols, whatever the organism studied; row order is not kept.

Column: v1.xml-Table_1-Unnamed_2
Genes (15): ABCA4 ADGRA3 AHI1 CACNA1F CEP290 CRB1 KCNJ13 KIAA1549 PDE6A RP2 RPE65 RPGR RPGRIP1 SPATA7 USH2A
